Gene lists read by software from the paper's tables and supplementary files (Rummagene). Names were converted to human gene symbols, whatever the organism studied; row order is not kept.

Genes (16): AIPL1, DNAAF4, DNAJC7, FKBP4, FKBP6, FKBP8, FNIP1, NASP, RPAP3, S100A1, SGTA, SGTB, STUB1, TOMM70, TTC1, UNC45A
Column: fnins-11-00724.nxml--Chaperone
Caption: in clinical trials due to lack of efficacy and associated toxicities (Bhat et al., 20**1**)  Summary of Hsp90 and Hsp90 co-chaperone levels in aging and Alzheimer's disease (AD)HSP90AA1HSP90AB1CYP40FKBP5FKBP4AIPPPP5FKBP8FKBP6FKBPLSTIP1STUB1DNAJC7TOMM34UNC45ATOMM70NASPSGTASGTBTTC4CRNKL1RPAP3TTC1DNAAF4AIPL1CDC37AHSA1PTGES3S100A1FNIP1

Genes (29): AHSA1, AIP, AIPL1, CDC37, CRNKL1, DNAAF4, DNAJC7, FKBP4, FKBP5, FKBP6, FKBP8, FKBPL, FNIP1, HSP90AA1, HSP90AB1, NASP, PPP5C, PTGES3, RPAP3, S100A1, SGTA, SGTB, STIP1, STUB1, TOMM34, TOMM70, TTC1, TTC4, UNC45A
Column: fnins-11-00724.nxml--Gene

Paper: PMC5744016
